Paper: PMC9217705
Gene lists read by software from the paper's tables and supplementary files (Rummagene). Names were converted to human gene symbols, whatever the organism studied; row order is not kept.

Column: aging-14-204108-s003.xlsx-gene_interacted_with_M-Unnamed_0
Caption: microRNAs and 850 genes were identified as significantly interacting with macrophages to affect PFI (**Supplementary Table 3**)
Genes (794): ENY2, ENO1, PRMT1, COX5A, TMEM266, ARL16, SRPRB, SNAPIN, SLF2, THEM6, CHST1, COBLL1, COQ8B, EFTUD2, GSTT1, SLC52A2, NR4A2, COP1, NSMF, NDUFA13, NDUFAB1, METTL26, RPGR, EXOSC4, DIRAS1, PHACTR3, MTX1, PUS1, UBL7, ZNF234, CREBBP, LONP1, TSFM, SUCLG1, ZNF514, MRPS16, PSMC4, NIT2, NHLRC3, PRCP, TRIM66, HMBS, RRAGD, DNM1, ZNF441, FRMD1, IGIP, TAFA2, NDUFAF4, SLC25A44, CD99, EP300, PHB1, SFXN1, DHRSX, MFN1, NANOS1, RBM5, REP15, CAMKK1, TPM4, NUP37, RNF40, VPS25, PDHB, PSMB2, CCDC137, ZBTB34, CLYBL, MIX23, SOCS1, PPP1R27, CHCHD4, TSGA10, RSAD1, SMC5, ACOT1, PSMA1, PSMA5, CFAP45, RBFA, OR2B6, SMARCA4, TLCD1, SCAMP3, CTU2, PHB2, LZTR1, GATAD1, PHF13, PPP1R14B, GOLGA8A, SRL, PHF3, SERINC4, TPI1, BICRAL, MPI, NDUFB5, CKS1B, PYM1, OXLD1, CCDC191, ABCC5, NT5C2, AIMP2, ATPAF1, FTSJ3, TMEM177, ALKBH2, DAPL1, GNA15, HAGH, ZNF790, PIKFYVE, TUT1, NABP2, MARF1, PRCC, CADPS2, ARHGDIA, ZNF142, GEMIN6, THAP8, CBLB, ELOB, SLC35D2, RPL26L1, ABCA3, SPOCK2, EPS15, TOB1, PRKAG2, LGALS7B, ZNF33A, MAPKAPK2, MRPS12, STX7, LIF, PDF, ZNF433, FLYWCH2, VDAC2, ATP5MC3, LAMC3, KHNYN, SPRY1, DDX11, RTL8B, H4C8, CAPRIN2, EMC6, MLLT6, CCDC86, MLST8, CKLF, ATG4A, TACO1, MRPL52, IL40, MRPS34, MRPS11, RRP1B, ARL14EP, OTUD1, TMEM63A, VPS72, PSMC5, RARS1, PSMA4, KLF8, SYNPO2, CNPPD1, SCLY, CXorf49B, SIAH1, PPP1R18, MRPS30, SMYD3, FHIT, NOL10, TMEM248, NDUFS3, CSTPP1, ECE2, MRPL53, PRDM2, FAHD1, SERPINB9, SMARCD2, FBLIM1, CINP, PSMB1, DNAJC25, GTF3C1, C8G, MED27, CIAPIN1, COX20, SHROOM4, UQCRC1, CCT3, C15orf40, ZNF630, ATP5ME, NEDD8, FH, PIGC, TTN, GSTP1, COPE, POLR2K, PDP1, ZNF48, UQCC4, RPUSD3, TEKT2, TMEM183A, WASL, SLC35A4, PCNX1, PEX39, TTYH3, ID2, GALNT4, CHMP1A, CCDC127, CPEB4, SPSB2, RPUSD2, DUS3L, IFNAR1, ZNF624, ZNF587, UBN2, HERPUD1, AIF1L, DIABLO, EXOSC2, PSMD6, LDHA, CYSLTR1, PAQR4, ZKSCAN7, ALKBH3, ANKRD39, NME1, USP9X, TUBG1, CALHM1, PPP1R15A, LRRC46, IGFBPL1, JMJD4, COPS3, APLP2, NFAT5, TBC1D4, MYNN, MBD5, TXNDC5, HACL2, ZNF75D, TM7SF2, TWSG1, GIT1, C14orf119, MRPL15, POLR3F, ZNF510, MTFMT, KLHL9, ARGLU1, GRIP1, NDUFS4, PRELID1, UTF1, TINF2, RRP36, BOLA3, SLC25A3, MRPL58, ENPP3, ZNF607, COQ9, PDXDC1, PLAT, MRPL43, CELF6, KATNB1, EIF4EBP2, ZNF649, VAC14, COQ3, MYO1B, POP5, UBALD2, YBX2, RPTOR, SGK3, TES, ZFP36L1, KYAT1, RNF19A, PTOV1, CCDC146, PAAF1, GATB, CTNND2, TRMT10C, JADE2, SMARCAL1, NDUFA6, MRPL12, MGST3, EIF4ENIF1, INTS14, STRADA, PRR19, SLC35E1, ELAC2, POLDIP2, ATP5F1C, TTLL11, NUDT22, TLN1, EFCAB14, CCDC106, MBLAC1, KDM8, IMP3, COQ7, DNAJB9, UCHL3, VDAC1, YIF1B, DOHH, HSPG2, FAM156A, FTO, LLPH, FKBP1A, PROC, FBXW9, TAGLN2, SLC25A39, NHERF1, DNLZ, FIBP, ACP1, TMEM168, TIMM50, ZNF780A, ISG20, PHLDB3, FOXN2, TMX2, MRPS18B, RAPGEF1, GNAQ, NOTCH4, ZNF654, RETN, CLTB, DHRS11, UFSP1, BACE1, GLRX3, MIF, COX6A1, COA3, NDUFB10, GFPT1, CA5A, NKTR, POLR3C, TAF6L, NDUFB9, MYL6B, POP4, NOP16, MRPL38, GRPEL1, ACADSB, ZNF506, C8orf33, C1QBP, RUFY2, IMPA2, MRPL17, THAP4, MRPL4, PITHD1, RYBP, ASH2L, GPRASP3, GPN1, ATP5PO, C10orf105, MRPL46, MBTPS1, GCHFR, UTRN, PTPRJ, ZNHIT2, TIRAP, MKLN1, PMS2, GOLT1A, NCOA3, SLC25A22, ZBTB38, UQCRFS1, TAMALIN, CACTIN, EYA4, GTF2H5, LSM4, GCH1, ZFAND6, TMEM186, MRPL13, CTDP1, PTPN12, ROPN1L, NEDD9, COX7A2, CCDC28B, CDH23, ZSCAN22, PPFIBP2, SNTB2, KRT8, TPGS2, DISC1, NDUFAF3, PCNP, NEURL2, COG2, ZNF160, SLC66A2, PILRB, ODC1, SCCPDH, LSMEM1, DCAF13, EML4, TANK, PSMD8, NDUFA9, PSMB4, EMG1, ANKS1B, NFIB, ECI2, CES2, PRXL2A, ACOT7, CDKN2A, NMRAL1, MRM1, HMOX2, HIC2, CLPP, ZFP62, PDE6B, TOMM40, MED14, COX8A, USP5, RAMAC, MRPS35, SYNM, CCDC50, CFC1B, GARRE1, NGF, FAM222A, CDIP1, GPATCH2, IFI27, ZNF594, BNIP1, NAP1L4, UTP4, ATP5PF, PCP4, ZNF616, PNRC1, GAPDH, SPATA25, ZNF511, EMC4, MAPKAPK3, TIMM17A, MFSD12, ZSCAN5A, SLC66A3, APOBEC3B, RLIM, RNASEH1, CCDC85B, TYW2, ENDOG, USP34, PDGFD, ADPRS, SUPV3L1, LENG8, JTB, FSCN1, CLCN5, WDR73, MTCH2, VEGFB, HMHB1, GPER1, SEMA4C, LRRC23, MRPL21, GPRASP2, ZNF251, MYO1A, FYRD1, SGK2, GYPE, DHX30, PAIP2B, TRIM32, PSMB6, PTRH2, ZC3H6, PTPMT1, PSMD4, BLMH, ZNF197, RUVBL1, PLAAT1, CIART, TLX2, PPARA, TUBA1C, EHHADH, CLEC1A, LMO4, PER2, GABRA5, GAA, DDA1, HARS1, RBM41, ZNF836, DNAAF9, RTL5, SMUG1, CCDC171, RNF25, RBM34, ISG15, CST4, PSTK, CHPT1, CHCHD1, MRPS7, KLHDC8A, GFUS, TTC14, LCOR, ZNF841, JAGN1, RPS26, ACTG1, ATP5MK, ZNF260, FLT3LG, PSMD9, HYCC2, PMF1, ZNF275, CYC1, HSD17B8, LYPLAL1, SOD1, HKDC1, ZNF117, WNK2, UQCRQ, HMG20B, COMMD5, CLN6, RPP40, NSMCE2, HLCS, LSM12, MAGT1, ZNF577, KMT5A, IFRD1, DBI, CCDC126, COX5B, HDGF, KCTD7, MDH1, FAM174B, PMVK, TAB3, ADAD2, TIMM10, EXOSC7, TEX9, RRP1, ATP6V0C, MRPL34, TESC, LSM11, HSD17B1, HES4, PAGR1, MVB12B, BEST4, ZNF136, TARBP2, ABCB1, DUT, ZNF470, FAHD2A, SH3GLB1, ZSCAN26, RABEPK, FCHSD2, PGAM1, TMEM223, KARS1, PSMC3, ICA1L, ERAL1, DRAM2, ALDOA, MTMR3, RINL, IL17RE, ATP5MC1, ERMAP, ANKRD42, RAB42, ZNF442, TMEM260, TPMT, APRT, NDUFV3, CHRNA9, SLIRP, H1-2, SPICE1, BOLA1, RNPC3, MSRB1, LRATD2, NCS1, DLG3, COASY, PAPSS1, GEMIN7, DCLK3, ACBD6, DCTPP1, DTNBP1, PRPF39, AGBL2, SYVN1, TUFM, MDP1, TBX19, BRI3BP, HADH, FADD, TRAPPC3, ORMDL2, SEL1L, TLR6, HIRIP3, CYB5R1, NDUFA7, LDAH, EIPR1, APLF, DUSP18, LDAF1, CRYL1, RNF126, USP45, ATP6V0E2, PRKAR2B, ZNF837, PUF60, CA5B, MRPL27, SRRM2, CBX4, GOT2, ABCC10, SPRYD4, ZNF507, HGS, SNRPE, ZNHIT3, PKM, NAXE, CHRFAM7A, RPUSD1, BRAF, ZFP14, COA4, SREBF1, CSTB, RDH13, KCND1, DNAH11, MRPL22, SFT2D3, PYCR3, POFUT2, TFF3, CHIC1, DDX28, ATP8B1, PEMT, KLF6, INPP5D, ACOT2, MED9, IGFBP1, FEM1A, PRDX2, VDAC3, NCOA1, TRAP1, SKIC8, SKAP2, STOML1, RAB5IF, PCCB, EIF2B1, L3MBTL3, XTBD1, BRF2, CARS1, LSM14A, ZNF70, RASGRP3, PGP, KIF1B, PIGU, GATD3, SOX9, ZNF808, RFX3, TMEM129, HYPK, CEP70, EMC3, THRA, IGF1, MRPS23, LRRC10B, NAPEPLD, TRAPPC12, ZNF780B, PMPCA, ZNF525, IRX6, NDUFA8, YARS2, ATP5F1B, FOXK2, SLC6A16, HINT1, LSM3, ASPSCR1, ATP6V0B, ZNF343, EMC8, EIF2B2, PA2G4, SPOP, ZNF12, CEP170B, TMTC3, IDH3A, ZNF383, TBC1D8, PCDHGC3, BDH1

Column: aging-14-204108-s004.xlsx-miR-gene_pairs_from_anamiR-Unnamed_1; aging-14-204108-s004.xlsx-miR-gene_pairs_from_anamiR-Unnamed_2
Caption: Table 3. A total of 41 microRNA-mRNA pairs were retrieved from the anamiR analysis (**Supplementary Table 4**)
Genes (32): ZNF790, ZNF33A, ZNF12, NCOA3, KIF1B, SEMA4C, EHHADH, ATP8B1, GRIP1, CCDC50, UTRN, PTPN12, MAGT1, SPRY1, ZNF780A, ZNF780B, FTO, PAPSS1, ZNF841, NFAT5, SOX9, BACE1, ZNF70, GALNT4, PER2, GPRASP3, MARF1, ZBTB38, PHF3, THRA, NOTCH4, STX7
